Paper: PMC2600669
Gene lists read by software from the paper's tables and supplementary files (Rummagene). Names were converted to human gene symbols, whatever the organism studied; row order is not kept.

Column: msb200865-s5.xls-Sheet1-Dataset_S4_-_Predicted_targets_of_at_least_five_miRs_from_the_p53-repressed_miR_cluster
Caption: Supplementary Dataset 4
Genes (91): ABCA1, ACSL4, ACTR1A, ADAMTS5, AGO1, AP1G1, APP, ARHGAP1, ARID4B, ARPP19, ATXN1, BACH2, BCL11B, BCL2L2, BPTF, BTG1, CAB39, CAPN3, CCND1, CCND2, CCNT2, CD69, CELF2, CLOCK, CMPK1, CRIM1, DEDD, DMTF1, E2F3, EFNB2, ELK3, ELL2, EPHB4, EREG, EZH1, FASTK, GABBR2, HAS2, HBP1, HDAC4, HIF1A, HMGA2, ITPR1, KIF23, KIF5A, KPNA3, KPNA4, MACF1, MAP3K12, MAP3K14, MAP3K3, MAPRE1, MAT2B, MINK1, NBEA, NDEL1, NLK, NOVA1, NR4A2, NR4A3, OCRL, OTUD4, PAFAH1B1, PBX3, PDGFRA, PFN2, PITPNA, PKIA, PLAG1, PPP6C, RAB5B, RAPGEF4, RPS6KA5, SLC1A2, SMARCD2, SNX16, SRPK1, SRSF11, STC1, SUCO, SYNJ1, TARDBP, TRIM36, TRIP10, TRPS1, USP6, YWHAQ, ZBTB18, ZFPM2, ZFYVE9, ZNF217
